Paper: PMC3479405
Gene lists read by software from the paper's tables and supplementary files (Rummagene). Names were converted to human gene symbols, whatever the organism studied; row order is not kept.

Column: v1.xml-Table_II-Gene_Symbol
Genes (12): APOBEC3F CCL3 CCL3L3 CD300A CLCF1 IL15 KIR2DL3 MAPK1 PLCG2 SLAMF7 TBK1 TNFSF14

Column: v1.xml-Table_IV-Gene_Symbol
Genes (15): APOBEC3G CCL5 CD226 CD300A CFH CTSW GZMA IFNG IL15 OSM PTGDR2 TIMP1 TNFRSF4 TNFSF13B TNFSF14
